Paper: PMC8024191
Gene lists read by software from the paper's tables and supplementary files (Rummagene). Names were converted to human gene symbols, whatever the organism studied; row order is not kept.

Column: 41375_2020_995_MOESM19_ESM.xlsx-Tabelle1-Unnamed_20; 41375_2020_995_MOESM15_ESM.xlsx-Tabelle1-Unnamed_7
Caption: we only found a few factors differentially expressed between individual editing clusters (supporting Table **S7**)  Table S7
Genes (136): AAGAB, ACOX1, AFG3L2, AGPAT3, AIMP2, APEX1, ASB8, ATMIN, ATP6V0D1, BECN1, BLTP2, C14orf119, C1QBP, C6orf47, CCDC71, CDC123, CHPF2, CIAPIN1, CNOT11, COMMD9, CSTF1, CSTF2T, CTR9, CYB561D2, DDX1, DLAT, DLD, DOLK, DPH3, EIF2AK1, EIF4E2, EIF5, ELOA, ELP3, EMC7, EPRS1, FADD, FASTKD5, FECH, FEM1A, FH, GHITM, GOLGA5, GPN1, GSPT1, GSR, HPS6, IDH1, ILF2, JKAMP, JMJD4, LAMTOR1, MAD2L1BP, MFAP1, MFSD1, MGAT2, MMADHC, MRM2, MRPL15, MRPL44, MRPL46, MRPL47, MRPS18C, MRPS22, MRPS23, MRPS35, MRPS7, MTCH2, MUL1, NAA20, NARS1, NCOA4, NDUFAF1, NDUFS1, NIF3L1, ORMDL2, PAK1IP1, PARP4, PCNA, PEX11B, PGD, PHAX, POLR2B, PPP1CA, PPP1R8, PRKAG1, PRKAR2A, PSMA3, PSMA4, PSMC2, PSMD1, PSMD14, PSMD6, PSMD7, PSME3, RAB1A, RAB7A, RBBP4, RETSAT, RPL7L1, RTCB, SCAMP2, SDAD1, SDHB, SDHC, SEPHS2, SLC25A3, SLC4A1AP, SLC61A1, SNAP29, SRP72, SSBP1, SSU72, STARD7, TACO1, TBCC, TFIP11, TIMM17A, TIPRL, TM9SF2, TMEM185B, TRMT10C, TSR1, TST, TUBB4B, TXNDC9, UBE3C, UMPS, UQCRFS1, UTP11, UTP3, WASHC5, XRCC5, XRN2, YKT6, YTHDF2

Column: 41375_2020_995_MOESM14_ESM.xlsx-Tabelle1-Unnamed_3
Caption: of analysis are given in supporting Table 1. Primers are listed in supporting Table **S2**  Table S2
Genes (5): BLCAP, CCNI, CDK13, COPA, FLNB
